Paper: PMC7844414
Gene lists read by software from the paper's tables and supplementary files (Rummagene). Names were converted to human gene symbols, whatever the organism studied; row order is not kept.

Column: 41598_2021_82007_MOESM4_ESM.xlsx-Sheet1-Unnamed_1; 41598_2021_82007_MOESM5_ESM.xlsx-Pooled_Wave-Gene
Caption: To determine whether the iPSC-CMs from the two DM**1**  Supplementary Table 1
Genes (54): KCNJ3, KCNIP4, GJC1, TRPM3, CNGA1, MYOM1, KCNJ13, TRDN, CHRM2, ABLIM1, MYH10, MEF2D, ATP1A2, MBNL1, CELF1, SLMAP, TJP1, PDLIM5, KCNT2, PDLIM3, TTN, KCNIP2, MBNL2, ASPH, ATP11A, CACNA1S, SLC8A1, KCNMA1, DYSF, MEF2C, DAG1, CACNA1D, CACNA1B, ANK3, DMPK, KCNH2, CAST, DMD, SCN5A, CLTA, TRPC4AP, KCNE1, CACNA1C, MEF2A, TNNT2, ATP2A3, LAMA2, KCNN3, TPM1, MAPT, KCNJ16, KCND3, CACNA2D1, PKP2
